Source: Rummagene, which extracts columns of genes from supplementary tables. Genes are given as human symbols even where the study used another organism, and not in the table's order.

Genes (5): CRTAP, FKBP10, P3H1, PPIB, SERPINH1
Column: v1.xml-Table_1-RNA_expressiona

Paper: PMC3470738
